Paper: PMC9215509
Source: Rummagene, which extracts columns of genes from supplementary tables. Genes are given as human symbols even where the study used another organism, and not in the table's order.

Column: v1.xml-Table_1-enzyme
Genes (10): CYP1A2, UGT1A4, CYP2E1, UGT1A6, UGT1A9, CYP2D6, UGT2B7, UGT1A1, CYP3A4, CYP2C9
